Paper: PMC9243036
Source: Rummagene, which extracts columns of genes from supplementary tables. Genes are given as human symbols even where the study used another organism, and not in the table's order.

Column: 41598_2022_15189_MOESM3_ESM.xlsx-Sheet1-Necroptosis-related_genes
Caption: normal samples were identified. There was a total of 484 identified nrlncRNAs (Supplementary Table **S2**)  Supplementary Table 2
Genes (17): PLK1, MAPK8, BRAF, BCL2, IPMK, FASLG, HDAC9, OTULIN, CYLD, ATRX, TSC1, ZBP1, MAP3K7, IDH2, CFLAR, TRIM11, GATA3

Column: 41598_2022_15189_MOESM2_ESM.xlsx-Sheet1-Genes
Caption: GSEA and previous reports, we acquired a 67 necroptosis-related genes (nr-genes) profile (Supplementary Table **S1**)  Supplementary Table 1
Genes (67): TRAF2, BCL2, TSC1, PLK1, ZBP1, STAT3, BACH2, USP22, GATA3, TNFSF10, RIPK1, FAS, SIRT1, TNFRSF1A, HSP90AA1, AXL, ATRX, SIRT3, ID1, SPATA2, MAP3K7, TNF, MPG, SLC39A7, TNFRSF21, IDH2, LEF1, CASP8, CFLAR, ALK, KLF9, IPMK, TNFRSF1B, TERT, SQSTM1, FASLG, PANX1, HAT1, RIGI, RIPK3, FADD, EGFR, CDKN2A, MAPK8, APP, TLR3, IDH1, BRAF, ITPK1, MYCN, TRIM11, BNIP3, MLKL, BCL2L11, HDAC9, RNF31, STUB1, TARDBP, DNMT1, SIRT2, MYC, CYLD, FLT3, HSPA4, CD40, OTULIN, DIABLO
